Source: Rummagene, which extracts columns of genes from supplementary tables. Genes are given as human symbols even where the study used another organism, and not in the table's order.

Genes (19): ADAR, BTG2, CACNB2, CHI3L1, CHRNB2, CKS1B, CLDN18, DARS1, EZR, FLAD1, GNGT2, LCT, MCM6, PDGFA, PHOSPHO1, PMVK, PRKAR1B, RIMS1, SHC1
Column: 1471-2156-14-47.nxml--Gene
Caption: annotated within ± 250Kb, fat-related QTLs described in the current literature, and references. Table **3**  Summary of pathway description from the KEGG Pathway DatabaseLCTCHI3L1PHOSPHO1PMVKFLAD1MCM6BTG2DARSCACNB2, PDGFASHC1CLDN18, ALCAMCHRNB2, GIP, ADORA1NGFR, PDGFAEZR, PDGFAPRKAR1BCLDN18SHC1, PDGFAPDGFACACNB2EZR, CLDN18GNGT2, SHC1ADAREZRGNGT2GNGT2, CHRNB2GNGT2, RIMS1RIMS1SHC1, NGFREFNA3, EFNA4SHC1, PRKAR1BGNGT2, ADORA1CHRNB2CKS1B, PDGFACKS1B

Paper: PMC3680339
